Source: Rummagene, which extracts columns of genes from supplementary tables. Genes are given as human symbols even where the study used another organism, and not in the table's order.

Genes (1565): AAMP, AASDHPPT, AATF, ABCA1, ABHD16A, ABHD3, ABI3, ABRACL, ACAA1, ACAA2, ACBD3, ACO2, ACOT9, ACP1, ACP2, ACP5, ACSL4, ACTB, ACTR10, ACTR1A, ACTR2, ACTR3, ADA, ADAM10, ADAP2, ADCY7, ADGRE2, ADGRE5, ADI1, ADISSP, ADK, ADM, ADRM1, ADSL, ADSS2, AGPAT3, AHCY, AHSA1, AIF1, AIP, AKIRIN2, AKR7A2, AKT1, ALDH16A1, ALDH3B1, ALDOA, ALYREF, AMPD2, ANAPC13, ANAPC5, ANKRD44, ANP32B, ANXA5, AP1M1, AP2A1, AP3S1, APEH, APH1A, APH1B, APOBEC3A, APOBEC3C, APOBEC3G, APPL1, ARAF, ARAP2, ARCN1, ARF6, ARFGAP2, ARFGAP3, ARHGAP1, ARHGAP17, ARHGAP27, ARHGDIA, ARHGDIB, ARHGEF18, ARIH2, ARL2BP, ARL4A, ARL6IP4, ARL6IP5, ARL8A, ARMC10, ARPC1B, ARPC2, ARPC3, ARPC5, ARRB1, ARRB2, ARRDC2, ARSA, ASAH1, ASCC2, ATG3, ATG5, ATM, ATOSB, ATP1A1, ATP1B3, ATP2B1, ATP5F1A, ATP5F1B, ATP5MC3, ATP5PB, ATP6AP2, ATP6V0C, ATP6V1C1, ATP6V1G1, ATRAID, ATXN10, AUP1, B2M, B3GAT3, BAG1, BAG6, BANF1, BATF3, BAX, BBX, BCAP31, BCCIP, BCL2A1, BCL2L11, BCL7B, BECN1, BEST1, BFAR, BID, BIN2, BLOC1S1, BLOC1S2, BRI3, BRK1, BROX, BSG, BTF3L4, BTK, BTN3A2, BUB3, BZW1, C11orf21, C11orf58, C15orf61, C18orf32, C19orf38, C1D, C1QA, C1QBP, C1orf162, C3AR1, C5AR1, C9orf72, C9orf78, CACUL1, CACYBP, CALCOCO2, CALHM2, CALHM6, CALM1, CALM2, CALM3, CALML4, CALR, CAMK1, CAMKK2, CAP1, CAPNS1, CAPRIN1, CAPZA1, CAPZA2, CAPZB, CARD8, CARD9, CASP1, CAT, CBL, CBR1, CCDC12, CCDC88C, CCDC90B, CCM2, CCND3, CCNDBP1, CCNH, CCNI, CCNK, CCNQ, CCT2, CCT3, CCT4, CCT5, CCT6A, CCT7, CCT8, CD2BP2, CD300A, CD300C, CD300E, CD300LF, CD37, CD4, CD46, CD47, CD48, CD52, CD53, CD55, CD58, CD63, CD68, CD74, CD79B, CD81, CD86, CDC123, CDC42, CDC50A, CDH23, CDIPT, CDK2AP1, CDK2AP2, CDKN1B, CDKN1C, CEBPA, CEBPB, CEBPZ, CELF2, CERK, CFD, CFDP1, CFP, CHCHD10, CHCHD2, CHCHD3, CHD9, CHLSN, CHMP1A, CHMP2B, CHMP3, CHMP4B, CHRAC1, CHST15, CHST7, CIAO2A, CIAO2B, CIB1, CIRBP, CISD2, CISD3, CKS1B, CLEC2B, CLEC7A, CLNS1A, CLPTM1, CLPTM1L, CLTB, CMC2, CMTM6, CMTM7, CNDP2, CNIH4, CNN2, CNOT7, CNPPD1, COA4, COMMD2, COMMD8, COP1, COPB1, COPB2, COPS3, COPS5, COPS6, COPS7A, COPZ1, COQ2, CORO1A, CORO1B, COTL1, COX14, COX16, COX17, COX20, COX5A, COX6C, COX7A2, COX7B, COX7C, COXFA4, CPNE3, CPPED1, CRBN, CS, CSDE1, CSF1R, CSK, CSNK2A1, CSRP1, CST3, CSTB, CTBP2, CTBS, CTCF, CTNNA1, CTNNB1, CTNNBL1, CTSC, CTSL, CTSS, CUL3, CUL4A, CUX1, CWC15, CX3CR1, CXCL16, CYB5R3, CYBB, CYC1, CYCS, CYFIP2, CYRIA, CYRIB, CYSTM1, CYTH1, CYTH4, CYTIP, CZIB, DAP3, DAPK1, DAZAP1, DAZAP2, DBNDD2, DBNL, DCAF7, DCTN1, DCTPP1, DCXR, DDAH2, DDB1, DDOST, DDX18, DDX21, DDX24, DDX27, DDX5, DDX6, DECR1, DEDD2, DELE1, DENND10, DENND3, DENR, DERL1, DGCR6L, DGLUCY, DGUOK, DIAPH1, DICER1, DLD, DNAJB12, DNAJC1, DNAJC19, DNAJC21, DNASE2, DNMT1, DNPEP, DNPH1, DOCK11, DOCK2, DOCK5, DOK2, DPEP2, DPY30, DR1, DRAM2, DRAP1, DSTN, DUSP5, DUSP6, DUT, DYNC1I2, DYNC1LI1, DYNLL1, E2F4, EAF2, ECE1, ECHS1, ECI1, EEF1A1, EEF1B2, EEF1G, EEF2, EHBP1L1, EIF1AX, EIF2AK4, EIF2B1, EIF2S1, EIF2S3, EIF3A, EIF3D, EIF3F, EIF3H, EIF3L, EIF4A2, EIF4B, EIF4E2, EIF4G2, EIF4H, EIF5A, EIF5B, EIF6, ELAVL1, ELF4, ELOF1, ELOVL1, EMC4, EMC7, EML4, EMP3, ENSA, ENY2, EPB41L3, EPC1, EPN1, EPRS1, ERGIC1, ERGIC3, ERH, ERP44, ESRRA, ETFA, ETNK1, ETS2, EVI5, EVL, EWSR1, EXOC7, EXOSC1, EXOSC5, EZR, FAM110A, FAM162A, FAM32A, FAM89B, FBL, FBP1, FBXO7, FCER1G, FCGR2A, FCGR2B, FCGR3A, FCGR3B, FDX1, FGD2, FGD4, FGL2, FGR, FIBP, FKBP15, FKBP1A, FKBP2, FKBP4, FLI1, FLII, FLNA, FMNL2, FNTA, FOXP1, FPR2, FRG1, FTH1, FTL, FUCA2, FUNDC2, FUOM, FUS, FXR1, G3BP1, G3BP2, GBP2, GBP4, GBP5, GCC2, GCH1, GDI1, GDI2, GET3, GFUS, GHITM, GID8, GIMAP2, GIMAP8, GINM1, GLA, GLMP, GLRX3, GLRX5, GLUD1, GMPR2, GNA13, GNAI2, GNAI3, GNAS, GNB2, GNB4, GNG10, GNG2, GNG5, GNGT2, GNPTG, GNS, GOLPH3, GPAA1, GPBAR1, GPBP1L1, GPI, GPN3, GPR137B, GPR65, GRAMD1A, GRINA, GRK3, GRK6, GSK3A, GSPT1, GSTP1, GTF2A2, GTF3A, GTF3C6, GUK1, GUSB, GYG1, GYPC, H2AZ1, H2BC12, HAGH, HAX1, HCK, HCLS1, HDAC1, HDAC2, HDAC5, HDLBP, HES4, HHEX, HIGD2A, HK1, HK3, HLA-DPA1, HLA-DPB1, HLA-DQA1, HLA-DRA, HLA-DRB1, HLA-DRB5, HLA-E, HLA-F, HM13, HMGN2, HMGN4, HMOX1, HMOX2, HNRNPA0, HNRNPA1, HNRNPA2B1, HNRNPAB, HNRNPDL, HNRNPF, HNRNPH3, HNRNPK, HNRNPR, HP1BP3, HPRT1, HPS1, HSBP1, HSF1, HSP90AA1, HSP90AB1, HSP90B1, HSPA4, HSPA8, HSPA9, HSPB1, HSPD1, HSPE1, HTATIP2, HUWE1, HYCC1, ICAM2, ICAM3, ICAM4, IDH2, IER3IP1, IER5, IFI30, IFITM2, IFITM3, IFNAR1, IFNAR2, IFNGR2, IFT25, IGBP1, IK, IKZF1, IL10RA, IL10RB, IL16, IL3RA, ILF2, ILK, IMP3, IMP4, IMPDH1, IMPDH2, INO80E, INPP4A, INPP5K, INSIG1, IPO7, IQSEC1, IRAG2, IRF2, ISCU, ITGA4, ITGAL, ITGAX, ITGB1, ITGB1BP1, ITM2B, ITPA, ITPK1, ITSN2, JAK1, JKAMP, JPT1, KARS1, KCMF1, KCNAB2, KDELR2, KDM1B, KDM4C, KGD4, KHDRBS1, KIAA0513, KIDINS220, KLF11, KLF2, KLF3, KLF7, KPNA4, KPNB1, KRAS, KXD1, KYNU, LAGE3, LAIR1, LAMP1, LAMTOR3, LAPTM4A, LARP1, LARP4B, LARP7, LARS1, LCP1, LCP2, LDHA, LEPROT, LEPROTL1, LFNG, LGALS3, LGALS9, LILRA1, LILRA2, LILRA5, LILRB1, LILRB2, LILRB4, LIMD2, LIMS1, LIPA, LMBRD1, LMNB2, LMO2, LMO4, LNPEP, LPCAT1, LPCAT2, LPCAT3, LPP, LRP10, LRPPRC, LRRC25, LRRC59, LRRFIP1, LSM1, LSM10, LSM12, LSM14A, LSM3, LSM4, LSM5, LSM6, LSM7, LSM8, LST1, LTA4H, LTB, LYL1, LYN, LYPLA1, LYRM2, LYSMD2, LYST, LZIC, M6PR, MACF1, MAD2L2, MAFB, MAGED2, MAGOH, MAP3K1, MAP3K8, MAP4, MAPK1, MAPK1IP1L, MAPKAPK3, MAPRE1, MAPRE2, MARCHF2, MARCKS, MARCKSL1, MARCO, MAST3, MAT2B, MBD2, MCOLN1, MCRIP1, MCRIP2, MCRS1, MDH1, MDH2, ME2, MEA1, MEAF6, MECP2, MED10, MED11, MED30, MED4, MEF2C, METRNL, METTL26, MFNG, MFSD1, MFSD12, MICOS10, MICOS13, MICU2, MIDN, MIEN1, MIF, MIIP, MIS18BP1, MKKS, MKNK2, MKRN1, MLEC, MLX, MMADHC, MOB1A, MOB2, MORF4L1, MOSPD2, MPC1, MPDU1, MPEG1, MPHOSPH8, MRPL11, MRPL13, MRPL17, MRPL18, MRPL24, MRPL3, MRPL37, MRPL4, MRPL40, MRPL43, MRPL47, MRPS16, MRPS18B, MRPS23, MRPS25, MRPS26, MRPS35, MRPS6, MRPS7, MS4A4A, MS4A7, MSN, MSRA, MT-ATP8, MT-ND4L, MT-ND6, MTCH1, MTCH2, MTHFD2, MTHFS, MTPN, MTSS1, MVP, MXD3, MXD4, MYCBP, MYD88, MYDGF, MYL12B, MYL6, MYO1G, MYOF, NAA20, NAAA, NACA, NAGA, NAMPT, NANS, NAP1L1, NAXE, NBDY, NBN, NBPF26, NBR1, NCKAP1L, NCOA3, NCOR1, NDFIP1, NDUFA12, NDUFA5, NDUFA6, NDUFA8, NDUFAB1, NDUFAF3, NDUFAF8, NDUFB2, NDUFB5, NDUFB6, NDUFC1, NDUFS2, NDUFV1, NDUFV2, NECAP2, NEDD9, NELFE, NENF, NEU1, NEURL1, NFKBIZ, NFYC, NHERF1, NHP2, NIFK, NINJ1, NIPA2, NIPSNAP2, NKTR, NME2, NOC2L, NOL7, NOP53, NOTCH2, NPC2, NPL, NPM1, NPTN, NR4A1, NRBF2, NRBP1, NRROS, NSL1, NT5C, NTAN1, NUB1, NUBP2, NUCB1, NUCKS1, NUCLEOLIN, NUDC, NUDCD2, NUDT1, NUDT16, NUDT16L1, NUDT21, NUDT3, NUTF2, OAS1, OAZ1, OAZ2, OCIAD1, ODC1, OGDH, ORAI3, ORMDL1, ORMDL2, OSTF1, OTUB1, OTUD1, OXR1, P2RX1, P2RY13, P4HA1, PA2G4, PABPC1, PABPC4, PACSIN2, PAFAH1B2, PAG1, PAIP2, PAPOLA, PAPSS1, PARK7, PARP1, PARP12, PATL2, PBDC1, PCBD1, PCBP1, PCGF5, PCMTD1, PCSK7, PDAP1, PDCD10, PDCD2, PDCD4, PDCD5, PDCD6, PDCD6IP, PDCL3, PDE6D, PDHB, PDIA3, PDIA6, PDK4, PDLIM2, PDLIM5, PDPK1, PEA15, PECAM1, PEF1, PELI1, PES1, PFDN1, PFDN2, PFDN6, PFKL, PFN1, PGK1, PHB1, PHB2, PHF19, PHF20, PHF3, PHF5A, PHPT1, PHTF2, PHYKPL, PIEZO1, PIGT, PIH1D1, PIK3AP1, PIK3CG, PIK3R1, PILRA, PIM1, PIN1, PIP4K2A, PITHD1, PITPNC1, PITPNM1, PKN1, PLAAT4, PLAGL2, PLCG2, PLEKHJ1, PLEKHO2, PLIN2, PLPBP, PLSCR3, PLXNB2, PLXNC1, PMPCB, PMVK, PNPLA6, POFUT1, POLD4, POLDIP2, POLE3, POLR2C, POLR2I, POLR2J, POLR2K, POMP, POP4, POP5, POP7, POU2F2, PPCS, PPDPF, PPIA, PPM1F, PPM1G, PPP1CA, PPP1CB, PPP1CC, PPP1R11, PPP1R14B, PPP1R2, PPP1R7, PPP2R1A, PPP2R5A, PPP6C, PPP6R1, PRADC1, PRDX1, PRDX4, PRELID1, PRKACA, PRKAR1A, PRKDC, PRMT1, PRMT2IP, PRPF31, PRPF40A, PRPF6, PSAP, PSENEN, PSIP1, PSMA3, PSMA4, PSMA5, PSMB1, PSMB2, PSMB6, PSMB8, PSMB9, PSMC1, PSMC2, PSMC3, PSMC4, PSMC5, PSMC6, PSMD1, PSMD12, PSMD13, PSMD2, PSMD3, PSMD4, PSMD8, PSME1, PSME2, PSMF1, PSMG2, PTBP1, PTBP3, PTDSS1, PTEN, PTGER2, PTGER4, PTGES3, PTMA, PTP4A2, PTPN1, PTPN18, PTPN6, PTPRC, PTPRJ, PUF60, PWP1, RAB10, RAB11A, RAB11B, RAB14, RAB24, RAB29, RAB4A, RAB5C, RAB6A, RAB8A, RABGAP1L, RABGGTA, RABGGTB, RAC2, RAD21, RAD23A, RALB, RALY, RAN, RANBP1, RAP1A, RAP1B, RAP1GAP2, RAPGEF1, RARA, RASAL3, RASGRP2, RASSF5, RBBP4, RBBP7, RBM38, RBM4, RBM8A, RBMX, RECQL, RELT, RENBP, RER1, REST, RETREG2, RFTN1, RGS19, RHOA, RHOB, RHOC, RHOF, RHOG, RHOQ, RIOK3, RIPK2, RIPOR1, RIPOR2, RMC1, RNASET2, RNF126, RNF13, RNF141, RNF144B, RNF149, RNF167, RNF187, RNF220, RNF4, RNF44, RNF5, RNH1, RNPEP, RNPS1, RP2, RPA3, RPL10, RPL10A, RPL14, RPL21, RPL26, RPL3, RPL36A, RPL4, RPL5, RPL8, RPN2, RPP21, RPS12, RPS19, RPS25, RPS27, RPS27L, RPS4X, RPS5, RPS6, RPS6KA1, RPS6KB2, RPSA, RRAGA, RRAS, RRP36, RRP7A, RSL1D1, RSL24D1, RTCA, RTCB, RTL8A, RTL8C, RTRAF, RUNX3, RWDD1, RXRA, RYBP, S100A11, S1PR4, SAMM50, SAP18, SARAF, SARS1, SASH3, SAT1, SBF2, SCAMP3, SCARB2, SCFD1, SCIMP, SCLT1, SCP2, SDF2L1, SDHB, SDHC, SDHD, SEC11A, SEC11C, SEC14L1, SEC31A, SECISBP2, SECTM1, SELENOH, SELENOK, SELENOS, SELENOT, SELPLG, SEPTIN6, SEPTIN7, SEPTIN9, SERINC1, SERINC3, SERPINA1, SERPINB9, SF3A1, SF3A2, SF3A3, SF3B2, SF3B4, SFT2D1, SFT2D2, SH2B2, SH2B3, SH2D3C, SH3BGRL, SH3BP1, SH3BP2, SH3TC1, SHARPIN, SHMT2, SIDT2, SIGLEC10, SIGLEC7, SIRT2, SIVA1, SKIC8, SKP1, SLA, SLC16A7, SLC1A5, SLC24A4, SLC25A1, SLC25A11, SLC25A24, SLC25A25, SLC25A3, SLC25A39, SLC25A5, SLC25A6, SLC29A1, SLC2A6, SLC31A2, SLC43A3, SLC44A2, SLC52A2, SLC66A3, SLC75A1, SLC7A7, SLC8A1, SMAD2, SMAP1, SMARCA4, SMARCA5, SMARCB1, SMARCC1, SMC1A, SMC5, SMCO4, SMNDC1, SMPDL3A, SMS, SNAP23, SNAP29, SNAPC5, SND1, SNF8, SNN, SNRNP200, SNRPA1, SNRPB, SNRPC, SNRPD1, SNRPD3, SNRPE, SNRPG, SNU13, SNX1, SNX17, SNX18, SNX2, SNX20, SNX3, SNX5, SNX9, SOD1, SORT1, SPCS1, SPCS2, SPCS3, SPG11, SPI1, SPN, SPTLC1, SRI, SRM, SRP54, SRP72, SRP9, SRPRA, SRSF9, SS18L2, SSBP4, SSH2, SSNA1, SSR3, SSU72, ST13, ST3GAL1, ST3GAL5, STAG2, STARD3, STARD3NL, STIP1, STK10, STK24, STK38, STK40, STOML2, STRAP, STX11, STX12, STX7, STXBP2, SUCLG1, SUMF2, SUMO1, SUMO2, SUMO3, SUN2, SUPT4H1, SVIL, SWAP70, SYNGR2, SYNRG, SYPL1, SYTL1, SZRD1, TADA3, TAF10, TAF12, TAF15, TAF7, TAF9, TAGLN, TANGO2, TAOK3, TAX1BP1, TBC1D10A, TBC1D10C, TBC1D5, TBC1D8, TBCB, TBXAS1, TCF7L2, TCIRG1, TCP1, TCTA, TECPR1, TECR, TERF2IP, TES, TESC, TEX264, TGFBR2, TGOLN2, THAP11, THEMIS2, THRAP3, THYN1, TIMM10, TIMM17A, TIMM23, TIMMDC1, TIMP1, TIPRL, TLE4, TLN1, TLR1, TM2D1, TM9SF2, TM9SF4, TMBIM1, TMBIM4, TMBIM6, TMC6, TMC8, TMCO1, TMED2, TMED3, TMED5, TMED9, TMEM120A, TMEM127, TMEM134, TMEM141, TMEM147, TMEM14B, TMEM14C, TMEM179B, TMEM18, TMEM203, TMEM208, TMEM230, TMEM243, TMEM250, TMEM35B, TMEM50A, TMEM59, TMEM87A, TMEM87B, TMEM9B, TMOD3, TMPO, TMSB4X, TMX1, TNF, TNFRSF1B, TNFRSF8, TNFSF13, TNIP2, TOMM22, TOMM5, TOR1AIP1, TPI1, TPMT, TPPP3, TPR, TPRKB, TPST2, TRADD, TRAF3IP3, TRAF7, TRAM1, TRAPPC12, TRIM14, TRIM69, TRIM8, TRPT1, TRPV2, TSG101, TSLIG1, TSPAN14, TSPAN32, TSR3, TSSC4, TSTD1, TTYH3, TUBA1A, TUBA1B, TUBA4A, TUBB, TUFM, TXN2, TXNDC12, TXNIP, TXNL1, U2AF2, UBA2, UBA3, UBAC1, UBASH3B, UBB, UBE2A, UBE2B, UBE2D2, UBE2E2, UBE2E3, UBE2I, UBE2J1, UBE2N, UBE2R2, UBE2V2, UBL7, UBXN1, UCP2, UFM1, UGP2, UHMK1, UNC119, UNC93B1, UQCC2, UQCRB, UQCRC1, UQCRC2, URI1, URM1, USB1, USO1, UTRN, VAMP3, VASH1, VASP, VAV1, VDAC1, VDAC2, VDAC3, VMA22, VOPP1, VPS26A, VPS26B, VPS28, VPS29, VPS35, VSIR, VTI1B, WAC, WARS1, WASF2, WASHC3, WASHC4, WBP11, WBP2, WDR1, WDR11, WNK1, WSB1, WWP2, XPO1, XRCC5, XRCC6, YBX1, YIF1A, YIPF3, YKT6, YPEL2, YTHDF2, YWHAH, YWHAQ, YWHAZ, ZBTB7A, ZC3H13, ZDHHC1, ZDHHC24, ZFAND2B, ZFAND5, ZFAND6, ZFP36L1, ZFR, ZMAT5, ZMIZ1, ZNF217, ZNF24, ZNF593, ZNF703, ZNF706, ZNF800, ZNG1A, ZNG1B, ZNHIT3, ZPR1
Column: Supplementaryfile1.xlsx-Sheet6-Unnamed_5

Genes (2002): AAAS, AAGAB, AAMP, AASDHPPT, ABCB7, ABCB8, ABCE1, ABHD10, ABHD12, ABHD14B, ABHD16A, ABI1, ABI3, ABT1, ACAA1, ACAA2, ACADM, ACBD6, ACER3, ACO2, ACP1, ACSL5, ACTB, ACTG1, ACTR1B, ACTR3, ACYP2, ADA, ADAM15, ADAM28, ADAM8, ADCK2, ADH5, ADI1, ADISSP, ADK, ADPRS, ADSL, AFF1, AFF3, AGGF1, AGPAT1, AHCY, AHI1, AHR, AHSA1, AIFM1, AIG1, AIMP2, AIP, AK2, AK3, AKAP11, AKIP1, AKIRIN1, AKR1B1, AKR7A2, ALCAM, ALDH16A1, ALDH9A1, ALG2, ALG3, ALG5, ALG8, ALKBH7, ALYREF, AMD1, AMZ2, ANAPC5, ANKRD10, ANKRD12, ANKRD28, ANP32B, ANXA4, ANXA6, ANXA7, AP1S1, AP1S2, APEH, APEX1, APH1A, API5, APIP, APOBEC3G, APPL1, APRT, AREG, ARF3, ARF5, ARF6, ARFGAP3, ARHGAP15, ARHGAP17, ARHGAP31, ARHGAP5, ARHGEF6, ARID5B, ARL1, ARL14EP, ARL2, ARL4C, ARL5A, ARL6IP5, ARL6IP6, ARMC10, ARMC6, ARMCX6, ARPC1B, ARPC2, ARPC5L, ARPP19, ASAP1, ASF1A, ASPHD2, ASPSCR1, ASXL1, ATAD1, ATF3, ATF5, ATG101, ATG3, ATG4C, ATIC, ATL3, ATP1B1, ATP2B1, ATP5F1A, ATP5F1B, ATP5F1C, ATP5MC1, ATP5MC2, ATP5MC3, ATP5PB, ATP6V0A2, ATP6V1H, ATP8B4, ATPAF1, ATPAF2, ATR, ATRX, ATXN10, ATXN3, B4GALT3, BABAM2, BACC1, BAG1, BANF1, BASP1, BATF3, BBX, BCAS2, BCAT2, BCCIP, BCKDHA, BCL11A, BCL7B, BCLAF1, BEX4, BHLHE40, BIN1, BLCAP, BLOC1S2, BLOC1S4, BLOC1S6, BOLA2-SMG1P6, BOLA3, BOP1, BORCS5, BRCC3, BRD2, BRI3BP, BRK1, BTBD1, BTF3, BTK, BTN2A2, BUB3, BUD23, BZW1, BZW2, C11orf24, C11orf58, C11orf68, C12orf75, C12orf76, C15orf61, C1QA, C1QB, C1QBP, C1orf162, C1orf174, C1orf54, C5orf15, C8orf82, CA2, CAAP1, CACNA2D3, CACYBP, CALHM2, CALHM6, CALM1, CALM2, CALR, CAMK1D, CAMK2D, CAMK2G, CAMLG, CAMTA1, CAND1, CANX, CAP1, CAPRIN1, CARM1, CAT, CBFA2T3, CBX5, CBX6, CCAR1, CCDC107, CCDC112, CCDC22, CCDC25, CCDC32, CCDC47, CCDC50, CCDC57, CCDC6, CCDC88A, CCDC91, CCNB1IP1, CCNC, CCND3, CCNDBP1, CCNG1, CCNH, CCNI, CCNQ, CCS, CCT2, CCT3, CCT4, CCT5, CCT6A, CCT7, CCT8, CD180, CD1C, CD1D, CD1E, CD2, CD2AP, CD300C, CD33, CD38, CD4, CD47, CD69, CD72, CD74, CD81, CD86, CDC123, CDC27, CDC42SE2, CDK13, CDK2AP1, CDK2AP2, CDK4, CDK6, CDKN1A, CDKN1B, CEBPZ, CENPC, CEP20, CEP57, CEP83, CEP85L, CERS6, CFAP20, CFP, CHCHD3, CHD6, CHID1, CHKA, CHLSN, CHMP1B, CHMP2B, CHORDC1, CHPT1, CHRAC1, CHST12, CIAO2A, CIAPIN1, CIDEB, CIITA, CISD1, CISD2, CKLF, CKS2, CLEC10A, CLEC4A, CLECL1, CLIC2, CLINT1, CLNS1A, CLPP, CLTB, CMPK1, CMTM3, CNDP2, CNIH1, CNN2, CNOT11, CNOT2, CNOT7, CNOT8, CNPPD1, COA1, COA4, COL9A2, COMMD10, COMMD6, COMMD8, COPB1, COPB2, COPG1, COPRS, COPS2, COPS3, COPS4, COPS5, COPS6, COPS7A, COPS8, COPZ1, COQ4, COQ9, CORO1A, COTL1, COX11, COX20, COX5A, COX7A2L, COX7C, CPNE1, CPNE3, CPQ, CPSF6, CPVL, CREB3, CRELD2, CRIP3, CRLS1, CRYBG1, CRYBG3, CRYL1, CRYZL1, CS, CSDE1, CSF2RA, CSK, CSNK1A1, CSNK2A1, CSRNP1, CSRP1, CST3, CST7, CTNNBIP1, CTNNBL1, CTR9, CTSH, CTSZ, CTTNBP2NL, CUL1, CUTC, CX3CR1, CXCR4, CXXC5, CYB5A, CYB5B, CYB5R3, CYC1, CYCS, CYFIP2, CYLD, CYP2S1, CYP51A1, CYRIB, CYTIP, DAP3, DAPP1, DARS1, DAZAP1, DBI, DBP, DCAF13, DCAF7, DCK, DCPS, DCTD, DCTPP1, DCUN1D1, DCUN1D5, DCXR, DDAH2, DDB1, DDHD1, DDIT4, DDOST, DDX18, DDX21, DDX24, DDX27, DDX39A, DDX49, DDX5, DDX50, DDX54, DDX6, DECR1, DEF6, DEGS1, DELE1, DENND1B, DENR, DERA, DERL1, DESI2, DGKA, DHPS, DHX29, DHX9, DIMT1, DKC1, DLD, DLST, DMAC1, DNAAF2, DNAJA1, DNAJC15, DNAJC19, DNAJC21, DNAJC4, DNAJC8, DNLZ, DNM1L, DNMT1, DNPEP, DNPH1, DOCK10, DPAGT1, DPF2, DPM1, DPP7, DPYSL2, DR1, DRG1, DRG2, DSE, DST, DSTN, DTD1, DTNBP1, DTWD1, DUS1L, DUS3L, DUSP12, DUSP2, DUSP23, DUSP28, DUSP3, DUT, DYNC1LI1, DYNLL1, DYRK4, E2F4, EAF2, EBAG9, EBNA1BP2, EBPL, ECHDC1, ECHDC2, ECHS1, ECI2, ECSIT, EDF1, EEF1A1, EEF1B2, EEF1D, EEF1E1, EEF1G, EEF2, EEFSEC, EEIG2, EGLN2, EI24, EID1, EID2, EIF1AX, EIF2A, EIF2AK2, EIF2AK4, EIF2B1, EIF2B2, EIF2S1, EIF2S3, EIF3A, EIF3B, EIF3D, EIF3E, EIF3F, EIF3G, EIF3H, EIF3I, EIF3K, EIF3L, EIF3M, EIF4A1, EIF4A2, EIF4A3, EIF4B, EIF4E, EIF4G3, EIF4H, EIF5, EIF5A, EIF5B, EIF6, ELAC2, ELAVL1, ELMO1, ELOVL1, ELOVL5, ELP2, ELP5, EMC4, EMC8, EMD, EMG1, ENHO, ENOPH1, ENSA, EOLA1, EOLA2, EPB41, EPB41L2, EPC1, EPRS1, ERAL1, ERCC3, ERG28, ERGIC2, ERH, ERI3, ERP29, ESD, ESYT1, ESYT2, ETFA, ETHE1, ETNK1, ETS2, ETV3, ETV6, EVL, EXOSC5, EXOSC6, EXOSC7, EXOSC8, EXOSC9, EZR, FABP5, FAF1, FAF2, FAH, FAM117B, FAM162A, FARSA, FASTKD4, FAU, FBL, FBXO6, FBXO7, FCER1A, FCGR2B, FCHO1, FCHSD2, FDFT1, FDX1, FGD2, FGL2, FH, FIBP, FKBP3, FKBP4, FLAD1, FLT3, FLYWCH2, FNBP1, FNBP4, FNIP2, FNTA, FOXN2, FOXN3, FPGS, FTSJ1, FUNDC2, FUOM, FUS, FXR1, FXYD5, FZD2, G3BP1, G3BP2, G6PC3, GAB3, GABARAPL2, GADD45B, GADD45GIP1, GALNT1, GALNT7, GALT, GAPT, GAS6, GCC2, GCLC, GDI2, GET3, GFUS, GGCT, GHITM, GLB1, GLIPR1, GLO1, GLRX2, GLRX3, GLRX5, GLUD1, GMPR2, GMPS, GNA12, GNAS, GNG10, GNG7, GNL2, GOLIM4, GOLT1B, GORASP2, GPAT3, GPATCH11, GPBP1L1, GPI, GPN3, GPR183, GRHPR, GRPEL1, GRSF1, GSN, GSPT1, GSS, GSTM2, GSTM4, GSTP1, GTF2A2, GTF2B, GTF2E2, GTF2F2, GTF2H1, GTF3A, GTF3C6, GTPBP4, GTPBP6, GUSB, GYPC, H1-3, H1-4, H2AX, H2AZ2, H3-3B, H4C3, HACD2, HACD4, HADH, HADHA, HARS1, HAUS1, HAVCR2, HBS1L, HCCS, HCLS1, HDAC1, HDAC2, HDAC3, HDAC9, HDDC2, HDGFL2, HDHD5, HDIP1, HECTD1, HGSNAT, HIGD2A, HIKESHI, HINT1, HINT2, HIP1, HIVEP2, HLA-DMA, HLA-DMB, HLA-DOA, HLA-DPA1, HLA-DPB1, HLA-DQA1, HLA-DQA2, HLA-DQB1, HLA-DRA, HLA-DRB1, HLA-DRB5, HMBS, HMGA1, HMGB1, HMGN1, HMGN3, HMGN4, HMOX2, HNRNPA0, HNRNPA1, HNRNPA2B1, HNRNPAB, HNRNPC, HNRNPD, HNRNPDL, HNRNPF, HNRNPH3, HNRNPK, HNRNPL, HNRNPLL, HNRNPM, HNRNPR, HOMER2, HOOK2, HPRT1, HPS1, HPS5, HSCB, HSD17B10, HSD17B12, HSDL2, HSP90AA1, HSP90AB1, HSP90B1, HSPA1A, HSPA4, HSPA5, HSPA8, HSPA9, HSPB1, HSPBP1, HSPD1, HSPE1, HSPH1, HTATSF1, IAH1, IARS1, IBTK, ICAM3, IDH2, IDH3A, IDH3G, IFI16, IFT20, IFT25, IFT27, IFT57, IGBP1, IGFBP7, IGFLR1, IKBIP, IL13RA1, IL16, IL18, IL2RG, ILF2, ILKAP, IMMT, IMP3, IMP4, IMPDH2, INF2, INSIG1, INTS10, INTS11, IP6K2, IPO5, IPO7, IREB2, IRF2BP2, IRF4, IRF8, ISG20, ISOC2, ITGA4, ITGAX, ITGB1BP1, ITGB7, ITM2C, ITPA, IVD, JAK1, JAML, JKAMP, JMJD8, JUNB, KARS1, KAT6B, KATNA1, KATNBL1, KCNK6, KCNMB1, KDELR2, KDM1A, KDM2B, KDSR, KHDRBS1, KIAA1143, KIF2A, KIF5B, KIF9, KLF10, KLF4, KLF9, KLHL22, KLHL5, KLHL6, KMO, KMT2E, KPNA2, KPNA3, KPNA4, KRCC1, KRR1, KTN1, LACTB2, LAGE3, LAP3, LARP4, LARS1, LDAF1, LDHA, LDHB, LDLRAD4, LETMD1, LGALS2, LGMN, LHPP, LILRB4, LIMD2, LIMK1, LITAF, LMAN1, LMBRD1, LMNA, LMNB1, LNPEP, LPXN, LRPPRC, LRRC41, LRRC47, LRRC8C, LRRK1, LSM1, LSM14A, LSM2, LSM3, LSM4, LSM5, LSM7, LSP1, LTB, LTV1, LY86, LYPLA1, LYRM2, LYRM4, LYSMD2, M6PR, MACROH2A1, MAD1L1, MAD2L2, MAF1, MAFF, MAGED2, MAGEF1, MAGOH, MAGOHB, MALT1, MANF, MAP1S, MAP3K13, MAP3K20, MAP3K8, MAP4, MAP4K1, MAP4K5, MAPK1IP1L, MAPRE2, MARCHF5, MARCKSL1, MAT2A, MAT2B, MBOAT7, MBP, MCM5, MCRS1, MCTS1, MCUR1, MDFIC, MDH1, MDH2, MEAF6, MEF2A, MEF2C, MEMO1, MESD, METRNL, METTL17, METTL23, METTL26, METTL5, MFF, MFSD1, MFSD12, MGAT2, MGST2, MIA3, MICOS13, MICU2, MIDN, MIF, MIF4GD, MIMS1, MIS18BP1, MLEC, MLF2, MLST8, MMADHC, MMGT1, MOB1B, MOB4, MORC3, MORF4L2, MPC2, MPG, MPHOSPH10, MPND, MPST, MRC1, MRE11, MRFAP1L1, MRPL10, MRPL11, MRPL13, MRPL15, MRPL16, MRPL17, MRPL18, MRPL19, MRPL2, MRPL22, MRPL24, MRPL3, MRPL32, MRPL37, MRPL38, MRPL4, MRPL42, MRPL43, MRPL45, MRPL46, MRPL48, MRPL50, MRPL51, MRPL58, MRPL9, MRPS10, MRPS14, MRPS15, MRPS18B, MRPS2, MRPS22, MRPS23, MRPS24, MRPS25, MRPS26, MRPS27, MRPS28, MRPS30, MRPS33, MRPS35, MRPS7, MRRF, MS4A4E, MSRA, MT-ND4L, MTA1, MTCH2, MTDH, MTF2, MTHFD2, MTMR14, MYCL, MYD88, MYDGF, MYL12A, MYL6B, MYO1E, MYPOP, MZT1, MZT2A, MZT2B, N4BP2L1, NAA15, NAA20, NAA25, NACA, NAGPA, NANS, NAP1L1, NASP, NAT9, NAV1, NAXE, NBDY, NBN, NCBP2, NCK1, NCOA3, NCOA7, NDRG2, NDRG3, NDUFA10, NDUFA12, NDUFA5, NDUFA8, NDUFAB1, NDUFAF2, NDUFAF4, NDUFB4, NDUFB5, NDUFS1, NDUFS2, NDUFS3, NDUFS4, NDUFS8, NDUFV1, NDUFV2, NEDD9, NEK1, NELFCD, NEMF, NENF, NET1, NFAT5, NFATC2, NFATC3, NFKB1, NFX1, NFYC, NGDN, NGLY1, NGRN, NHP2, NIBAN1, NIFK, NIP7, NIPA2, NIPAL2, NIPSNAP2, NIPSNAP3A, NIT2, NKAPD1, NME2, NME4, NNT, NOA1, NOB1, NOC2L, NOL7, NOLC1, NONO, NOP16, NOP53, NOP58, NOPCHAP1, NPM1, NR1D2, NR4A2, NR4A3, NRBF2, NRBP1, NREP, NRROS, NSA2, NSF, NSL1, NSMAF, NSMCE1, NSMCE3, NSMCE4A, NSMF, NSUN2, NT5C, NT5C3B, NT5DC1, NUB1, NUBP1, NUCKS1, NUCLEOLIN, NUDC, NUDCD2, NUDT1, NUDT16L1, NUDT2, NUDT21, NUDT5, NUP210, NUP42, NUP62, NUP93, NUTF2, NXT1, OAT, OCIAD1, ODC1, OFD1, OGFOD3, OLA1, ORC4, OSBPL9, OSGEP, OSTC, OSTF1, OTUD1, OTULINL, OXA1L, P2RY14, P2RY6, P4HA1, PA2G4, PABPC1, PABPC4, PABPN1, PACC1, PACSIN2, PAFAH1B3, PAIP1, PAK1, PARK7, PARN, PARP1, PBDC1, PCBD1, PCBP1, PCBP2, PCMTD1, PDCD2, PDCD5, PDCD7, PDCL3, PDE6D, PDE7A, PDHA1, PDHB, PDIA3, PDIA4, PDIA6, PDK2, PDLIM1, PDXDC1, PDXP, PDZD11, PEA15, PEBP1, PFDN1, PFDN2, PFDN4, PFKP, PFN1, PGK1, PGLS, PGM2, PHACTR1, PHACTR2, PHAX, PHB1, PHB2, PHETA1, PHF5A, PHLDA2, PHTF1, PHYKPL, PIGF, PIGP, PIK3CG, PIM2, PIN1, PIP4K2A, PIP4P1, PIP5K1A, PITPNB, PKIB, PLD4, PLEKHA3, PLGRKT, PLRG1, PLSCR1, PLSCR3, PMAIP1, PMPCA, PMPCB, PNISR, PNN, PNP, POLB, POLD2, POLDIP2, POLR1F, POLR2B, POLR2C, POLR2E, POLR2G, POLR2H, POLR2K, PON2, POP4, POP5, PPA1, PPA2, PPDPF, PPHLN1, PPIA, PPIB, PPID, PPIE, PPIF, PPIH, PPIL3, PPM1G, PPM1K, PPP1CB, PPP1CC, PPP1R14A, PPP1R14B, PPP1R2, PPP1R7, PPP2CA, PPP2R1A, PPP3CC, PPP4R3A, PPP5C, PPP6C, PPP6R1, PQBP1, PRCC, PRCP, PRDX2, PRDX3, PRDX4, PREB, PRELID3B, PRKACB, PRKAG1, PRKAR2B, PRKD3, PRKDC, PRKRA, PRKX, PRMT1, PRMT2, PRNP, PRPF18, PRPF19, PRPF31, PRPF4, PRPF40A, PRPSAP1, PRPSAP2, PRXL2C, PSIP1, PSMA1, PSMA3, PSMA4, PSMA5, PSMA6, PSMB1, PSMB5, PSMB6, PSMB9, PSMC2, PSMC3, PSMC4, PSMC5, PSMC6, PSMD10, PSMD14, PSMD2, PSMD3, PSMD6, PSMD8, PSME1, PSMF1, PSMG1, PSMG2, PSMG4, PTBP3, PTDSS1, PTGER4, PTGES2, PTGES3, PTGS1, PTMA, PTMS, PTOV1, PTPMT1, PTPN1, PTPN2, PTPN22, PTRHD1, PTS, PUF60, PUM3, PWP1, QDPR, QTGAL, QTRT1, R3HCC1, R3HDM1, RAB11A, RAB22A, RAB29, RAB34, RAB4A, RAB5A, RAB7A, RABEP2, RABGGTA, RABGGTB, RACK1, RAD50, RALA, RALY, RAMAC, RAN, RANBP1, RANBP2, RANBP9, RANGRF, RAP1A, RAP1GDS1, RAP2A, RARS1, RASA4, RASSF7, RBBP4, RBBP6, RBBP7, RBIS, RBM15B, RBM18, RBM3, RBM38, RBM39, RBM42, RBM8A, RBMX, RBPJ, RCC2, RCHY1, RCN2, RECQL, REPIN1, REST, REV3L, REXO2, RFC1, RFC2, RFTN1, RFX5, RGCC, RGS1, RGS10, RGS14, RHOC, RHOF, RIMOC1, RIOK1, RIPK2, RNASEH2B, RNASET2, RNF113A, RNF126, RNF138, RNF187, RNF4, RNF5, RNF6, RNH1, RNPS1, RO60, RP9, RPA2, RPA3, RPAP3, RPE, RPIA, RPL10, RPL10A, RPL11, RPL12, RPL13, RPL14, RPL15, RPL17, RPL18, RPL18A, RPL19, RPL21, RPL22, RPL23, RPL23A, RPL24, RPL26, RPL26L1, RPL27, RPL27A, RPL29, RPL3, RPL30, RPL31, RPL32, RPL34, RPL35, RPL35A, RPL36, RPL36A, RPL37, RPL37A, RPL39, RPL4, RPL41, RPL5, RPL6, RPL7, RPL7A, RPL8, RPL9, RPLP0, RPLP1, RPN2, RPP30, RPS11, RPS12, RPS13, RPS14, RPS15, RPS15A, RPS16, RPS18, RPS19, RPS2, RPS21, RPS23, RPS24, RPS25, RPS26, RPS27, RPS27A, RPS29, RPS3, RPS3A, RPS4X, RPS4Y1, RPS5, RPS6, RPS6KA3, RPS6KA4, RPS6KC1, RPS7, RPS8, RPSA, RRAGC, RRP36, RSL1D1, RSL24D1, RSU1, RTCB, RTF2, RTN1, RTN4, RTRAF, RUFY3, RUNX2, RUNX3, RUSC1, RUVBL2, SACM1L, SAE1, SAMHD1, SAMM50, SAP18, SARAF, SARS1, SARS2, SATB1, SBDS, SCAMP1, SCAMP3, SCNM1, SCOC, SCP2, SCRN2, SCYL2, SDAD1, SDF2L1, SDHAF3, SDHC, SDHD, SDR39U1, SEC11C, SEC13, SEH1L, SEL1L, SEL1L3, SELENOF, SEMA4A, SEPTIN2, SEPTIN6, SEPTIN7, SEPTIN9, SERBP1, SERINC3, SERPINF1, SERPINF2, SERTAD1, SET, SETDB2, SF1, SF3A1, SF3A2, SF3A3, SF3B3, SF3B4, SFPQ, SFT2D2, SGK1, SH2B3, SH3BGRL, SH3BP5, SH3GL1, SHMT2, SHTN1, SIGMAR1, SIN3A, SINHCAF, SIRAL1, SIRAL2, SKA2, SKIC8, SKP1, SLAMF7, SLAMF8, SLBP, SLC1A5, SLC25A20, SLC25A29, SLC25A3, SLC25A32, SLC25A33, SLC25A36, SLC25A39, SLC25A5, SLC25A6, SLC29A3, SLC35B1, SLC35D2, SLC38A1, SLC38A2, SLC39A10, SLC39A4, SLC50A1, SLC52A2, SLC66A3, SLC9A7, SMAD4, SMARCA2, SMARCA5, SMARCB1, SMARCC1, SMARCE1, SMC1A, SMC3, SMC5, SMDT1, SMIM14, SMIM19, SMIM20, SMIM26, SMS, SMU1, SNAP23, SNAPC2, SNAPIN, SNRNP25, SNRNP40, SNRPA, SNRPA1, SNRPB, SNRPB2, SNRPC, SNRPD1, SNRPD2, SNRPD3, SNRPE, SNRPF, SNU13, SNW1, SNX17, SNX20, SNX3, SNX4, SNX8, SNX9, SOCS3, SORBS3, SP140, SP140L, SPAG7, SPATA20, SPATS2L, SPCS1, SPECC1, SPINT1, SPINT2, SPN, SPNS1, SPOP, SPPL3, SRFBP1, SRM, SRP19, SRP68, SRP72, SRP9, SRPRA, SRPRB, SRRM1, SRSF10, SRSF11, SRSF2, SRSF3, SRSF5, SRSF6, SRSF7, SRSF8, SRSF9, SS18L2, SSB, SSBP1, SSBP2, SSBP3, SSR1, SSR2, SSR3, SSRP1, ST13, ST14, ST3GAL4, ST3GAL6, ST6GAL1, STAG1, STARD7, STIM2, STIP1, STK17A, STK17B, STK38L, STOML2, STRAP, STT3A, STX17, STX18, SUB1, SUCLA2, SUCLG1, SUGT1, SULF2, SUMF1, SUMF2, SUMO2, SUMO3, SUPT16H, SUPT20H, SUPT4H1, SUPT7L, SUSD3, SYNC, SYNCRIP, SYNGR1, SYNGR2, SYPL1, SYTL1, TAB2, TADA3, TAF10, TAF15, TAF7, TAF9, TAGLN2, TAMALIN, TAP1, TAPBPL, TARS1, TASL, TATDN1, TAX1BP3, TBC1D12, TBC1D5, TBC1D9, TBCA, TBCB, TBL1XR1, TBL3, TCEAL4, TCERG1, TCF4, TCP1, TCTN3, TECR, TEX264, TFAM, TFDP1, TFG, TGS1, THAP11, THAP12, THAP4, THOC3, THOC6, THOC7, THRAP3, THUMPD1, THYN1, TIA1, TIAL1, TICAM1, TIGAR, TIMCC, TIMM10, TIMM17A, TIMM23, TIMM50, TIMM9, TIMMDC1, TIPARP, TIPE2, TIPRL, TLE5, TLR10, TM7SF3, TM9SF2, TMC6, TMCO1, TMED10, TMED2, TMED3, TMED9, TMEM101, TMEM109, TMEM126A, TMEM126B, TMEM134, TMEM147, TMEM14B, TMEM14C, TMEM18, TMEM191C, TMEM203, TMEM218, TMEM223, TMEM230, TMEM238, TMEM243, TMEM248, TMEM43, TMEM50B, TMEM65, TMEM69, TMEM8B, TMEM9B, TMLHE, TMSB4X, TMX1, TMX2, TMX3, TNFAIP8, TNKS2, TNPO1, TOB2, TOMM20, TOMM22, TOMM34, TOMM40, TOMM5, TOP1, TOR3A, TP53, TP53I13, TPI1, TPMT, TPP1, TPR, TPRKB, TRADD, TRAF4, TRAK1, TRAM1, TRAP1, TRAPPC2B, TRAPPC4, TRAPPC6A, TRIAP1, TRIM22, TRIM26, TRIO, TRIP11, TRIT1, TRMT10C, TRMT112, TRMT6, TRPT1, TRPV2, TSEN15, TSN, TSPAN3, TSPAN33, TST, TSTD1, TTC17, TTC19, TTC3, TUBA1A, TUBA1B, TUBA1C, TUBB, TUBB4B, TUBB6, TUFM, TWF1, TXLNA, TXN2, TXNDC9, TXNL1, TXNL4A, TYW3, U2AF1L4, U2SURP, UBA2, UBB, UBC, UBE2A, UBE2D2, UBE2D3, UBE2E1, UBE2E2, UBE2G1, UBE2G2, UBE2I, UBE2K, UBE2L3, UBE2N, UBE2Q2, UBE2V1, UBE2V2, UBE4A, UBL7, UBLCP1, UBQLN1, UBXN4, UCK2, UCP2, UFC1, UFL1, UFM1, UGCG, UHMK1, UNC119, UPF3B, UPK3A, UQCRC2, UQCRFS1, UQCRH, URI1, URM1, UROD, UROS, USO1, USP1, USP10, USP12, USP14, USP16, USP39, UTP18, UTP3, UTP6, UVRAG, UXT, VAC14, VARS1, VASH1, VBP1, VCF1, VCL, VCP, VDAC1, VDAC2, VDAC3, VEGFB, VIM, VOPP1, VPS13C, VPS25, VPS29, VPS35, VPS41, VPS51, VPS72, VRK2, VTA1, WAPL, WASHC5, WBP1, WDFY4, WDR1, WDR18, WDR33, WDR41, WDR43, WDR45B, WDR46, WDR70, WDR75, WDR77, XPA, XPNPEP1, XPO1, XRCC5, XRCC6, XRN2, XTBD1, YARS1, YBX1, YDJC, YIF1A, YIF1B, YRDC, YTHDF2, YWHAE, YWHAQ, YWHAZ, ZBTB10, ZBTB35, ZC3H14, ZC3H15, ZCCHC7, ZCRB1, ZDHHC18, ZDHHC24, ZFAND1, ZFP36, ZFP36L2, ZFR, ZGPAT, ZNF22, ZNF24, ZNF292, ZNF296, ZNF32, ZNF326, ZNF331, ZNF33A, ZNF385A, ZNF428, ZNF451, ZNF503, ZNF644, ZNF652, ZNF672, ZNF721, ZNF800, ZNRF2, ZPR1, ZSWIM7
Column: Supplementaryfile1.xlsx-Sheet6-Unnamed_6

Paper: PMC13421420 (part 2 of 2)
